Paper: PMC9174332
Source: Rummagene, which extracts columns of genes from supplementary tables. Genes are given as human symbols even where the study used another organism, and not in the table's order.

Column: 41419_2022_4875_MOESM2_ESM.docx-0-Gene
Caption: as CD34, CD45, and human leukocyte antigen D-related (HLA-DR) were poorly expressed (Supplementary Fig. **1A**)  Supplemental Material
Genes (11): ARID5A CLCF1 EGR1 EGR2 IL15 JUN JUNB KLF6 NFKB1 RHOU SLC25A11
